Paper: PMC12801427
Source: Rummagene, which extracts columns of genes from supplementary tables. Genes are given as human symbols even where the study used another organism, and not in the table's order.

Column: 12974_2025_3642_MOESM2_ESM.xlsx-Figure_4a-Protein; 12974_2025_3642_MOESM3_ESM.xlsx-ForFigure1d_NMDARE_vs_Ctl_DAPs-Protein; 12974_2025_3642_MOESM3_ESM.xlsx-ForFigure1e_BTumor_vs_Ctl_DAPs-Protein; 12974_2025_3642_MOESM7_ESM.xlsx-Supp_Fig_2c-Protein; 12974_2025_3642_MOESM8_ESM.xlsx-Supp_Fig_4c-Protein
Genes (653): A1BG, ABO, ACE, ACHE, ACP1, ACRV1, ACTN4, ACYP1, ADA, ADAM12, ADAM23, ADAMTS1, ADAMTS4, ADD1, ADGRD1, ADGRE2, ADH1B, AFAP1, AFM, AGER, AGRN, AGRP, AGT, AHSG, AKAP12, AKR7L, ALDH3A1, ALPI, AMBN, AMOT, ANGPT1, ANGPTL2, ANGPTL4, ANKMY2, ANXA1, ANXA11, APCS, APOA1, APOA4, APOB, APOC1, APOD, APOE, APOF, APOL1, APPL2, ARHGAP45, ARHGEF12, ARTN, ASGR2, ATP5IF1, ATRN, AXIN1, B2M, B4GALT1, BABAM1, BACH1, BAG4, BANK1, BCHE, BCL2L15, BCR, BLNK, BMP10, BMPER, BNIP3L, BSG, BTD, BTN2A1, BTN3A2, C1QA, C1QL2, C1QTNF5, C1QTNF9, C1R, C1RL, C1S, C1orf56, C3, C5, C6orf58, C7, C8B, C9, CACYBP, CAT, CCL11, CCL13, CCL17, CCL20, CCL21, CCL22, CCL23, CCL24, CCL25, CCL26, CCL3, CCL4, CCL7, CCN2, CCNE1, CD160, CD200, CD200R1, CD22, CD244, CD276, CD300A, CD36, CD3G, CD4, CD40, CD48, CD58, CD5L, CD6, CD7, CD70, CD72, CD79B, CD83, CD84, CDON, CDSN, CEACAM21, CEBPA, CELSR2, CEMIP2, CFB, CFD, CFH, CFHR2, CFHR4, CFHR5, CFI, CFP, CHAD, CHRDL1, CKAP4, CLEC12A, CLEC4A, CLEC4C, CLEC4D, CLEC4G, CLIP2, CLSTN2, CLU, CNTNAP2, COL5A1, COL9A1, COLEC12, CPA4, CPB2, CPOX, CR1, CRELD1, CRELD2, CRHBP, CRIM1, CRISP3, CRKL, CRLF1, CSF1, CSF1R, CSF2RB, CSF3, CSF3R, CSH1, CSNK1D, CST1, CST7, CTBS, CTRC, CTSC, CTSE, CTSO, CXADR, CXCL1, CXCL10, CXCL12, CXCL14, CXCL17, CXCL3, CXCL6, CXCL8, CXCL9, DAAM1, DAG1, DAPP1, DBH, DBN1, DBNL, DCTD, DDI2, DDX39A, DECR1, DENR, DFFA, DGKZ, DIPK2B, DNAJA2, DNAJB2, DNER, DNPH1, DPP10, DTD1, ECM1, EDAR, EDNRB, EGF, EGLN1, EIF4G1, EIF5A, ENAH, ENPP5, ENPP7, EPCAM, EPHA1, EPHA4, EPO, ERBB3, ERMAP, ERP29, ESM1, EVI5, F10, F11, F12, F13B, F2, F2R, FABP1, FABP9, FASLG, FCAR, FCN1, FCRL2, FCRL6, FGA, FGF12, FGF16, FGF19, FGF2, FGF20, FGF5, FGF6, FGFR4, FGL1, FIS1, FKBP1B, FLT3LG, FN1, FOLH1, FOXJ3, FOXO1, FST, FSTL3, FUOM, FXYD5, GAD2, GAL, GALNT3, GAPDH, GBP2, GC, GCHFR, GHR, GIMAP7, GIT1, GLI2, GLOD4, GLRX5, GMPR, GMPR2, GNPDA2, GOPC, GP5, GPI, GSN, GSR, GZMA, GZMB, HCLS1, HEG1, HEXIM1, HGFAC, HIF1A, HLA-DRA, HMCN2, HPCAL1, HRG, HS6ST2, HSPA1A, ICA1, ICAM4, IDO1, IFNG, IFNGR1, IFNLR1, IGFL4, IKBKG, IL10, IL10RA, IL10RB, IL11, IL12B, IL12RB1, IL12RB2, IL15, IL15RA, IL16, IL17A, IL17C, IL17D, IL17F, IL17RB, IL18, IL18R1, IL1A, IL1B, IL1R2, IL1RN, IL2, IL20, IL20RA, IL20RB, IL22RA1, IL24, IL2RB, IL31, IL31RA, IL32, IL33, IL36R, IL3RA, IL4R, IL5RA, IL6, IL7, INHBB, INSR, IRAK1, IRAK4, ISM1, ITGA11, ITGA2, ITGA6, ITGB6, ITIH1, ITIH4, ITM2A, JAM3, JUN, KLK7, KLKB1, KLRB1, KLRD1, KLRF1, KRT19, KYNU, LAIR1, LAMA4, LAMP3, LAP3, LAT, LATS1, LCAT, LGALS3BP, LGALS4, LGALS9, LGMN, LHPP, LIFR, LILRB4, LMOD1, LPA, LRG1, LRIG3, LRRN1, LSP1, LTBR, LTO1, LY6D, LY75, LY9, LYVE1, LZTFL1, MANF, MAP2K6, MAPK9, MARS1, MATN2, MBL2, MDH1, MEGF10, MEPE, MERTK, METAP1D, MFAP4, MGMT, MILR1, MKI67, MLN, MMP1, MMP10, MOCS2, MPIG6B, MRC1, MRPS16, MST1, MTDH, MVK, MXRA8, MYO9B, MYOM3, MZB1, NAGA, NAGPA, NBN, NCF2, NCK2, NCLN, NCR1, NECTIN1, NEDD4L, NEDD9, NELL2, NFASC, NFATC1, NFATC3, NHERF1, NHLRC3, NME1, NME3, NPHS1, NPHS2, NPPC, NRGN, NRTN, NT5C3A, NTF3, NUB1, NUDC, NUMB, NXPH3, OLFM4, OMD, ORM1, OSCAR, OSM, PADI2, PALLD, PAPPA, PARP1, PAXX, PCBD1, PCDH1, PDE5A, PDGFB, PDIA3, PDLIM7, PENK, PEPD, PF4, PGA4, PGF, PGLYRP2, PGR, PHYKPL, PI16, PIK3AP1, PINLYP, PKLR, PLA2G4A, PLAUR, PLG, PLXNA4, PNLIP, PNLIPRP2, PNPT1, POF1B, PON1, PON3, PPBP, PPL, PPM1B, PPP1R9B, PRDX2, PRDX3, PRDX5, PREB, PRELP, PRKAB1, PROK1, PROS1, PRR4, PRR5, PRSS22, PRSS8, PSIP1, PSMG3, PSMG4, PSPN, PSTPIP2, PTGES2, PTH1R, PTP4A3, PTPN6, PTRHD1, PTX3, PZP, QSOX1, RAB37, RABEP1, RABGAP1L, RALB, REG4, RELB, REPS1, RICTOR, RIDA, RLN2, RNASE1, RNASE4, RNASE6, ROBO1, S100A13, SAA4, SAMD9L, SCG3, SCGB1A1, SCGB3A1, SCGB3A2, SCGN, SCRIB, SCRN1, SDK2, SELENOP, SELL, SELPLG, SEMA3G, SEMA6C, SERPINA1, SERPINA3, SERPINA4, SERPINA5, SERPINA6, SERPINA7, SERPINB8, SERPINC1, SERPIND1, SERPINF1, SERPINF2, SERPING1, SERPINI1, SFRP4, SH2D1A, SHBG, SHMT1, SIGLEC1, SIGLEC10, SIRPB1, SIRT1, SKAP2, SLAMF7, SLC39A5, SLITRK1, SMOC2, SMPD3, SMPDL3A, SNCA, SOD3, SPART, SPINK2, SPINT2, SPON1, SPRED2, SPRY2, SRPK2, ST13, ST8SIA1, STAT2, STX7, STX8, SULT2A1, SUMF1, SUSD5, SYAP1, TBCA, TCN1, TERF1, TF, TFF2, TGFA, TGFB1, TGFBR1, TGOLN2, THSD1, TIMP3, TIPE2, TLR1, TLR3, TNF, TNFAIP8, TNFRSF11A, TNFRSF11B, TNFRSF13B, TNFRSF13C, TNFRSF14, TNFRSF17, TNFRSF4, TNFSF10, TNFSF11, TNFSF12, TNFSF13, TNFSF9, TOP2B, TP53BP1, TP53I3, TPD52L2, TPP1, TPSAB1, TPSG1, TPT1, TRAF2, TRAF3, TREM2, TREML1, TRIM21, TRIM5, TSPYL1, TTR, TXN, TYRP1, UBE2Z, UBXN1, UNC5D, UROD, VAMP8, VASH1, VASP, VEGFA, VEGFB, VEGFD, VTI1A, WAS, WFIKKN2, WNT9A, XIAP, YTHDF3, YWHAQ, YY1, ZBP1

Column: 12974_2025_3642_MOESM2_ESM.xlsx-Figure_4b-PHH_First_vs_Control_Top_9_Reactome_Pathway_excluding_immune_system_n_64
Genes (64): A1BG, ACTN4, AHSG, APOA1, C3, C5, CCL20, CCL22, CCL3, CCL4, CD36, CFB, CFD, CFP, CLU, CSF1, CXCL1, CXCL10, CXCL8, ECM1, EGF, F10, F11, F12, F13B, F2, F2R, FGA, FN1, GP5, IL10, IL10RA, IL10RB, IL12B, IL18, IL1B, IL1R2, IL1RN, IL6, ITIH4, KLKB1, MANF, ORM1, PDGFB, PF4, PLG, PPBP, PROS1, QSOX1, SELENOP, SERPINA1, SERPINA3, SERPINA4, SERPINA5, SERPINC1, SERPIND1, SERPINF2, SERPING1, TGFB1, TIMP3, TNF, VEGFA, VEGFB, VEGFD

Column: 12974_2025_3642_MOESM2_ESM.xlsx-Figure_4b-PHH_Last_vs_Control_Top_10_Reactome_Pathway_n_65
Genes (65): A1BG, AHSG, C3, C5, C7, C8B, CCL22, CCL3, CCL4, CD40, CFB, CFD, CFP, CLU, CSF1, CXCL1, CXCL10, CXCL8, ECM1, EGF, F10, F11, F12, F13B, F2, F2R, FGA, FN1, HRG, IL10, IL10RB, IL12B, IL18, IL1R2, IL1RN, ITIH4, KLKB1, LGALS3BP, LTBR, MANF, PDGFB, PGF, PLG, PPBP, PROS1, QSOX1, SELENOP, SERPINA1, SERPINA3, SERPINA4, SERPINA5, SERPINC1, SERPIND1, SERPINF2, TGFB1, TIMP3, TNF, TNFRSF11A, TNFRSF13C, TNFSF12, TRAF2, TRAF3, VEGFA, VEGFB, VEGFD

Column: 12974_2025_3642_MOESM2_ESM.xlsx-Figure_4b-elements
Genes (76): A1BG, ACTN4, AHSG, APOA1, C3, C5, C7, C8B, CCL20, CCL22, CCL3, CCL4, CD36, CD40, CFB, CFD, CFP, CLU, CSF1, CXCL1, CXCL10, CXCL8, ECM1, EGF, F10, F11, F12, F13B, F2, F2R, FGA, FN1, GP5, HRG, IL10, IL10RA, IL10RB, IL12B, IL18, IL1B, IL1R2, IL1RN, IL6, ITIH4, KLKB1, LGALS3BP, LTBR, MANF, ORM1, PDGFB, PF4, PGF, PLG, PPBP, PROS1, QSOX1, SELENOP, SERPINA1, SERPINA3, SERPINA4, SERPINA5, SERPINC1, SERPIND1, SERPINF2, SERPING1, TGFB1, TIMP3, TNF, TNFRSF11A, TNFRSF13C, TNFSF12, TRAF2, TRAF3, VEGFA, VEGFB, VEGFD

Column: 12974_2025_3642_MOESM3_ESM.xlsx-ForFigure1c_PHH_vs_Control_DAPs-Protein; 12974_2025_3642_MOESM4_ESM.xlsx-Supp_Fig_1c-Protein
Genes (655): A1BG, ABO, ACE, ACHE, ACP1, ACRV1, ACTN4, ACYP1, ADA, ADAM12, ADAM23, ADAMTS1, ADAMTS4, ADD1, ADGRD1, ADGRE2, ADH1B, AFAP1, AFM, AGER, AGRN, AGRP, AGT, AHSG, AKAP12, AKR7L, ALDH3A1, ALPI, AMBN, AMOT, ANGPT1, ANGPTL2, ANGPTL4, ANKMY2, ANXA1, ANXA11, APCS, APOA1, APOA4, APOB, APOC1, APOD, APOE, APOF, APOL1, APPL2, ARHGAP45, ARHGEF12, ARTN, ASGR2, ATP5IF1, ATRN, AXIN1, B2M, B4GALT1, BABAM1, BACH1, BAG4, BANK1, BCHE, BCL2L15, BCR, BLNK, BMP10, BMPER, BNIP3L, BSG, BTD, BTN2A1, BTN3A2, C1QA, C1QL2, C1QTNF5, C1QTNF9, C1R, C1RL, C1S, C1orf56, C3, C5, C6orf58, C7, C8B, C9, CACYBP, CAT, CCL11, CCL13, CCL17, CCL20, CCL21, CCL22, CCL23, CCL24, CCL25, CCL26, CCL3, CCL4, CCL7, CCN2, CCNE1, CD160, CD200, CD200R1, CD22, CD244, CD276, CD300A, CD36, CD3G, CD4, CD40, CD48, CD58, CD5L, CD6, CD7, CD70, CD72, CD79B, CD83, CD84, CDON, CDSN, CEACAM21, CEBPA, CELSR2, CEMIP2, CFB, CFD, CFH, CFHR2, CFHR4, CFHR5, CFI, CFP, CHAD, CHRDL1, CKAP4, CLEC12A, CLEC4A, CLEC4C, CLEC4D, CLEC4G, CLIP2, CLSTN2, CLU, CNTNAP2, COL5A1, COL9A1, COLEC12, CPA4, CPB2, CPOX, CR1, CRELD1, CRELD2, CRHBP, CRIM1, CRISP3, CRKL, CRLF1, CSF1, CSF1R, CSF2RB, CSF3, CSF3R, CSH1, CSNK1D, CST1, CST7, CTBS, CTRC, CTSC, CTSE, CTSO, CXADR, CXCL1, CXCL10, CXCL12, CXCL14, CXCL17, CXCL3, CXCL6, CXCL8, CXCL9, DAAM1, DAG1, DAPP1, DBH, DBN1, DBNL, DCTD, DDI2, DDX39A, DECR1, DENR, DFFA, DGKZ, DIPK2B, DNAJA2, DNAJB2, DNER, DNPH1, DPP10, DTD1, ECM1, EDAR, EDNRB, EGF, EGLN1, EIF4G1, EIF5A, ENAH, ENPP5, ENPP7, EPCAM, EPHA1, EPHA4, EPO, ERBB3, ERMAP, ERP29, ESM1, EVI5, F10, F11, F12, F13B, F2, F2R, FABP1, FABP9, FASLG, FCAR, FCN1, FCRL2, FCRL6, FGA, FGF12, FGF16, FGF19, FGF2, FGF20, FGF5, FGF6, FGFR4, FGL1, FIS1, FKBP1B, FLT3LG, FN1, FOLH1, FOXJ3, FOXO1, FST, FSTL3, FUOM, FXYD5, GAD2, GAL, GALNT3, GAPDH, GBP2, GC, GCHFR, GHR, GIMAP7, GIT1, GLI2, GLOD4, GLRX5, GMPR, GMPR2, GNPDA2, GOPC, GP5, GPI, GSN, GSR, GZMA, GZMB, HCLS1, HEG1, HEXIM1, HGFAC, HIF1A, HLA-DRA, HMCN2, HPCAL1, HRG, HS6ST2, HSPA1A, ICA1, ICAM4, IDO1, IFNG, IFNGR1, IFNLR1, IGFL4, IKBKG, IL10, IL10RA, IL10RB, IL11, IL12B, IL12RB1, IL12RB2, IL15, IL15RA, IL16, IL17A, IL17C, IL17D, IL17F, IL17RB, IL18, IL18R1, IL1A, IL1B, IL1R2, IL1RN, IL2, IL20, IL20RA, IL20RB, IL22RA1, IL24, IL2RB, IL31, IL31RA, IL32, IL33, IL36R, IL3RA, IL4R, IL5RA, IL6, IL7, INHBB, INSR, IRAK1, IRAK4, ISM1, ITGA11, ITGA2, ITGA6, ITGB6, ITIH1, ITIH4, ITM2A, JAM3, JUN, KLK7, KLKB1, KLRB1, KLRD1, KLRF1, KRT19, KYNU, LAIR1, LAMA4, LAMP3, LAP3, LAT, LATS1, LCAT, LGALS3BP, LGALS4, LGALS9, LGMN, LHPP, LIFR, LILRB4, LMOD1, LPA, LRG1, LRIG3, LRRN1, LSP1, LTBR, LTO1, LY6D, LY75, LY9, LYVE1, LZTFL1, MANF, MAP2K6, MAPK9, MARS1, MATN2, MBL2, MDH1, MEGF10, MEPE, MERTK, METAP1D, MFAP4, MGMT, MILR1, MKI67, MLN, MMP1, MMP10, MOCS2, MPIG6B, MRC1, MRPS16, MST1, MTDH, MVK, MXRA8, MYO9B, MYOM3, MZB1, NAGA, NAGPA, NBN, NCF2, NCK2, NCLN, NCR1, NECTIN1, NEDD4L, NEDD9, NELL2, NFASC, NFATC1, NFATC3, NHERF1, NHLRC3, NME1, NME3, NPHS1, NPHS2, NPPC, NRGN, NRTN, NT5C3A, NTF3, NUB1, NUDC, NUMB, NXPH3, OLFM4, OMD, ORM1, OSCAR, OSM, PADI2, PALLD, PAPPA, PARP1, PAXX, PCBD1, PCDH1, PDE5A, PDGFB, PDIA3, PDLIM7, PENK, PEPD, PF4, PGA4, PGF, PGLYRP2, PGR, PHYKPL, PI16, PIK3AP1, PINLYP, PKLR, PLA2G4A, PLAUR, PLG, PLXNA4, PNLIP, PNLIPRP2, PNPT1, POF1B, PON1, PON3, PPBP, PPL, PPM1B, PPP1R9B, PRDX2, PRDX3, PRDX5, PREB, PRELP, PRKAB1, PROK1, PROS1, PRR4, PRR5, PRSS22, PRSS8, PSIP1, PSMG3, PSMG4, PSPN, PSTPIP2, PTGES2, PTH1R, PTP4A3, PTPN6, PTRHD1, PTX3, PZP, QSOX1, RAB37, RABEP1, RABGAP1L, RALB, REG4, RELB, REPS1, RICTOR, RIDA, RLN2, RNASE1, RNASE4, RNASE6, ROBO1, S100A13, SAA4, SAMD9L, SCG3, SCGB1A1, SCGB3A1, SCGB3A2, SCGN, SCRIB, SCRN1, SDK2, SELENOP, SELL, SELPLG, SEMA3G, SEMA6C, SERPINA1, SERPINA3, SERPINA4, SERPINA5, SERPINA6, SERPINA7, SERPINB8, SERPINC1, SERPIND1, SERPINF1, SERPINF2, SERPING1, SERPINI1, SFRP4, SH2D1A, SHBG, SHMT1, SIGLEC1, SIGLEC10, SIRPB1, SIRT1, SIT1, SKAP2, SLAMF7, SLC39A5, SLITRK1, SMOC2, SMPD3, SMPDL3A, SNCA, SOD3, SPART, SPINK2, SPINT2, SPON1, SPRED2, SPRY2, SRPK2, ST13, ST8SIA1, STAT2, STX7, STX8, SULT2A1, SUMF1, SUSD5, SYAP1, TBCA, TCN1, TERF1, TF, TFF2, TGFA, TGFB1, TGFBR1, TGOLN2, THSD1, TIMP3, TIPE2, TLR1, TLR3, TNF, TNFAIP8, TNFRSF11A, TNFRSF11B, TNFRSF13B, TNFRSF13C, TNFRSF14, TNFRSF17, TNFRSF4, TNFSF10, TNFSF11, TNFSF12, TNFSF13, TNFSF9, TOP2B, TP53BP1, TP53I3, TPD52L2, TPP1, TPSAB1, TPSG1, TPT1, TRAF2, TRAF3, TREM2, TREML1, TRIM21, TRIM5, TSPYL1, TTR, TXN, TYRP1, UBE2Z, UBXN1, UNC5D, UROD, VAMP8, VASH1, VASP, VEGFA, VEGFB, VEGFD, VNN1, VTI1A, WAS, WFIKKN2, WNT9A, XIAP, YTHDF3, YWHAQ, YY1, ZBP1

Column: 12974_2025_3642_MOESM3_ESM.xlsx-ForFigure1f_UpSet_Plot-DAPs_PHH_vs_Control_n_532
Genes (528): A1BG, ACE, ACHE, ACP1, ACRV1, ACTN4, ACYP1, ADA, ADAM12, ADAM23, ADD1, ADGRD1, ADGRE2, AFAP1, AFM, AGER, AGRN, AGRP, AGT, AHSG, AKAP12, AKR7L, ALPI, AMBN, AMOT, ANGPT1, ANGPTL2, ANGPTL4, ANKMY2, ANXA1, ANXA11, APCS, APOA1, APOA4, APOC1, APOF, APOL1, APPL2, ARHGAP45, ARHGEF12, ARTN, ASGR2, ATP5IF1, ATRN, B4GALT1, BACH1, BAG4, BCHE, BCR, BLNK, BMP10, BMPER, BNIP3L, BSG, BTD, BTN2A1, BTN3A2, C1QA, C1QL2, C1QTNF9, C1R, C1RL, C1S, C1orf56, C3, C5, C6orf58, C7, C8B, CACYBP, CAT, CCL11, CCL13, CCL17, CCL20, CCL22, CCL23, CCL24, CCL25, CCL3, CCL4, CCL7, CCN2, CD160, CD200, CD200R1, CD22, CD244, CD276, CD300A, CD36, CD4, CD40, CD48, CD58, CD5L, CD7, CD72, CD79B, CD83, CD84, CDON, CDSN, CEACAM21, CEBPA, CELSR2, CEMIP2, CFB, CFD, CFH, CFHR2, CFHR4, CFHR5, CFI, CFP, CHRDL1, CKAP4, CLEC4A, CLEC4D, CLIP2, CLSTN2, CLU, CNTNAP2, COL5A1, COL9A1, CPA4, CPB2, CPOX, CR1, CRELD1, CRELD2, CRHBP, CRIM1, CRISP3, CRKL, CRLF1, CSF1, CSF1R, CSF2RB, CSF3R, CSH1, CSNK1D, CST1, CST7, CTBS, CTSC, CTSE, CTSO, CXADR, CXCL1, CXCL10, CXCL14, CXCL17, CXCL3, CXCL8, CXCL9, DAAM1, DAG1, DAPP1, DBH, DBN1, DBNL, DCTD, DDI2, DECR1, DENR, DFFA, DIPK2B, DNAJA2, DNAJB2, DNPH1, DPP10, DTD1, ECM1, EDAR, EDNRB, EGF, EGLN1, EIF4G1, EIF5A, ENAH, ENPP7, EPCAM, EPHA1, EPO, ERBB3, ERMAP, ERP29, ESM1, EVI5, F10, F11, F12, F13B, F2, F2R, FABP1, FASLG, FCAR, FCN1, FGA, FGF12, FGF19, FGFR4, FGL1, FIS1, FLT3LG, FN1, FOXJ3, FOXO1, FST, FSTL3, FUOM, FXYD5, GAL, GALNT3, GAPDH, GBP2, GCHFR, GHR, GIMAP7, GIT1, GLOD4, GLRX5, GMPR2, GNPDA2, GOPC, GP5, GPI, GSN, GSR, GZMB, HCLS1, HEG1, HEXIM1, HGFAC, HIF1A, HLA-DRA, HMCN2, HPCAL1, HS6ST2, HSPA1A, ICA1, ICAM4, IFNGR1, IFNLR1, IGFL4, IKBKG, IL10, IL10RA, IL10RB, IL11, IL12B, IL12RB1, IL12RB2, IL15, IL15RA, IL16, IL17C, IL17D, IL17RB, IL18, IL18R1, IL1B, IL1R2, IL1RN, IL2, IL31, IL31RA, IL36R, IL3RA, IL4R, IL5RA, IL6, IL7, INHBB, IRAK1, ISM1, ITGA11, ITGA2, ITIH1, ITIH4, ITM2A, JUN, KLK7, KLKB1, KLRB1, KLRD1, KYNU, LAIR1, LAMA4, LAMP3, LAP3, LAT, LATS1, LCAT, LGALS4, LGALS9, LGMN, LHPP, LIFR, LILRB4, LMOD1, LPA, LRG1, LRIG3, LRRN1, LSP1, LTBR, LY6D, LY75, LY9, LYVE1, LZTFL1, MANF, MAP2K6, MAPK9, MARS1, MATN2, MBL2, MDH1, MEGF10, MEPE, MERTK, METAP1D, MGMT, MILR1, MKI67, MLN, MMP1, MMP10, MOCS2, MPIG6B, MRC1, MST1, MTDH, MVK, MXRA8, MYO9B, MYOM3, MZB1, NAGA, NAGPA, NBN, NCF2, NCK2, NCR1, NECTIN1, NEDD9, NELL2, NFATC1, NHERF1, NHLRC3, NME1, NME3, NRGN, NTF3, NUB1, NUDC, NUMB, OLFM4, ORM1, OSCAR, OSM, PADI2, PALLD, PARP1, PAXX, PCBD1, PDE5A, PDGFB, PDIA3, PDLIM7, PEPD, PF4, PGA4, PGF, PGLYRP2, PHYKPL, PI16, PIK3AP1, PINLYP, PKLR, PLA2G4A, PLAUR, PLG, PLXNA4, PNLIPRP2, PNPT1, PON1, PON3, PPBP, PPL, PPM1B, PPP1R9B, PRDX2, PRDX3, PRDX5, PREB, PRKAB1, PROK1, PROS1, PRR4, PRR5, PRSS8, PSIP1, PSMG3, PSMG4, PSTPIP2, PTGES2, PTH1R, PTP4A3, PTPN6, PTRHD1, PTX3, PZP, QSOX1, RABEP1, RABGAP1L, RALB, REG4, RIDA, RLN2, RNASE4, RNASE6, ROBO1, S100A13, SAA4, SAMD9L, SCGB1A1, SCGB3A2, SCGN, SCRIB, SCRN1, SDK2, SELENOP, SELL, SELPLG, SEMA3G, SEMA6C, SERPINA1, SERPINA3, SERPINA4, SERPINA5, SERPINA6, SERPINA7, SERPINB8, SERPINC1, SERPIND1, SERPINF2, SERPING1, SHBG, SHMT1, SIGLEC1, SIGLEC10, SIRPB1, SIRT1, SKAP2, SLITRK1, SMOC2, SMPD3, SMPDL3A, SNCA, SPART, SPINK2, SPON1, SPRY2, SRPK2, ST13, ST8SIA1, STAT2, STX7, STX8, SUMF1, SUSD5, SYAP1, TBCA, TCN1, TERF1, TFF2, TGFB1, TGFBR1, TIMP3, TIPE2, TLR1, TLR3, TNF, TNFAIP8, TNFRSF11A, TNFRSF11B, TNFRSF13B, TNFRSF13C, TNFRSF14, TNFRSF17, TNFRSF4, TNFSF10, TNFSF12, TNFSF13, TNFSF9, TOP2B, TP53BP1, TP53I3, TPD52L2, TPSAB1, TPT1, TRAF2, TRAF3, TREM2, TREML1, TRIM21, TRIM5, TSPYL1, TXN, UBXN1, UNC5D, UROD, VAMP8, VASH1, VASP, VEGFA, VEGFB, VEGFD, VNN1, VTI1A, WNT9A, XIAP, YTHDF3, YWHAQ

Column: 12974_2025_3642_MOESM3_ESM.xlsx-ForFigure1f_UpSet_Plot-DAPs_NMDARE_vs_Control_n_65
Genes (63): ANGPTL4, ANXA11, ATP5IF1, BTN3A2, C1QA, C1R, C1S, C7, CCL3, CCL4, CD22, CD244, CD300A, CD48, CD6, CD72, CD79B, CSF1R, CXCL10, ERP29, F11, FASLG, FCAR, FSTL3, FUOM, GLOD4, GMPR2, GPI, GSR, GZMA, IL12B, IL15, IL18, IL18R1, IL1RN, KLRB1, LAIR1, LGALS3BP, LGALS9, LY75, METAP1D, MMP10, MZB1, OSCAR, PEPD, PHYKPL, PINLYP, PLAUR, PPP1R9B, RNASE6, SEMA3G, SERPINA3, SH2D1A, SIGLEC1, SIGLEC10, TBCA, TNFRSF13B, TNFRSF17, TNFSF10, TOP2B, TP53I3, TREM2, UROD

Column: 12974_2025_3642_MOESM3_ESM.xlsx-ForFigure1f_UpSet_Plot-UpSet_PHH_Only_n_472
Genes (469): A1BG, ACE, ACHE, ACP1, ACRV1, ACTN4, ACYP1, ADA, ADAM12, ADAM23, ADD1, ADGRD1, ADGRE2, AFAP1, AFM, AGER, AGRN, AGRP, AGT, AHSG, AKAP12, AKR7L, ALPI, AMBN, AMOT, ANGPT1, ANGPTL2, ANKMY2, ANXA1, APCS, APOA1, APOA4, APOC1, APOF, APOL1, APPL2, ARHGAP45, ARHGEF12, ARTN, ASGR2, ATRN, B4GALT1, BACH1, BAG4, BCHE, BCR, BLNK, BMP10, BMPER, BNIP3L, BSG, BTD, BTN2A1, C1QL2, C1QTNF9, C1RL, C1orf56, C3, C5, C6orf58, C8B, CACYBP, CAT, CCL11, CCL13, CCL17, CCL20, CCL22, CCL23, CCL24, CCL25, CCL7, CCN2, CD160, CD200, CD200R1, CD276, CD36, CD4, CD40, CD58, CD5L, CD7, CD83, CD84, CDON, CDSN, CEACAM21, CEBPA, CELSR2, CEMIP2, CFB, CFD, CFH, CFHR2, CFHR4, CFHR5, CFI, CFP, CHRDL1, CKAP4, CLEC4A, CLEC4D, CLIP2, CLSTN2, CLU, CNTNAP2, COL5A1, COL9A1, CPA4, CPB2, CPOX, CR1, CRELD1, CRELD2, CRHBP, CRIM1, CRISP3, CRKL, CRLF1, CSF1, CSF2RB, CSF3R, CSH1, CSNK1D, CST1, CST7, CTBS, CTSC, CTSE, CTSO, CXADR, CXCL1, CXCL14, CXCL17, CXCL3, CXCL8, CXCL9, DAAM1, DAG1, DAPP1, DBH, DBN1, DBNL, DCTD, DDI2, DECR1, DENR, DFFA, DIPK2B, DNAJA2, DNAJB2, DNPH1, DPP10, DTD1, ECM1, EDAR, EDNRB, EGF, EGLN1, EIF4G1, EIF5A, ENAH, ENPP7, EPCAM, EPHA1, EPO, ERBB3, ERMAP, ESM1, EVI5, F10, F12, F13B, F2, F2R, FABP1, FCN1, FGA, FGF12, FGF19, FGFR4, FGL1, FIS1, FLT3LG, FN1, FOXJ3, FOXO1, FST, FXYD5, GAL, GALNT3, GAPDH, GBP2, GCHFR, GHR, GIMAP7, GIT1, GLRX5, GNPDA2, GOPC, GP5, GSN, GZMB, HCLS1, HEG1, HEXIM1, HGFAC, HIF1A, HLA-DRA, HMCN2, HPCAL1, HS6ST2, HSPA1A, ICA1, ICAM4, IFNGR1, IFNLR1, IGFL4, IKBKG, IL10, IL10RA, IL10RB, IL11, IL12RB1, IL12RB2, IL15RA, IL16, IL17C, IL17D, IL17RB, IL1B, IL1R2, IL2, IL31, IL31RA, IL36R, IL3RA, IL4R, IL5RA, IL6, IL7, INHBB, IRAK1, ISM1, ITGA11, ITGA2, ITIH1, ITIH4, ITM2A, JUN, KLK7, KLKB1, KLRD1, KYNU, LAMA4, LAMP3, LAP3, LAT, LATS1, LCAT, LGALS4, LGMN, LHPP, LIFR, LILRB4, LMOD1, LPA, LRG1, LRIG3, LRRN1, LSP1, LTBR, LY6D, LY9, LYVE1, LZTFL1, MANF, MAP2K6, MAPK9, MARS1, MATN2, MBL2, MDH1, MEGF10, MEPE, MERTK, MGMT, MILR1, MKI67, MLN, MMP1, MOCS2, MPIG6B, MRC1, MST1, MTDH, MVK, MXRA8, MYO9B, MYOM3, NAGA, NAGPA, NBN, NCF2, NCK2, NCR1, NECTIN1, NEDD9, NELL2, NFATC1, NHERF1, NHLRC3, NME1, NME3, NRGN, NTF3, NUB1, NUDC, NUMB, OLFM4, ORM1, OSM, PADI2, PALLD, PARP1, PAXX, PCBD1, PDE5A, PDGFB, PDIA3, PDLIM7, PF4, PGA4, PGF, PGLYRP2, PI16, PIK3AP1, PKLR, PLA2G4A, PLG, PLXNA4, PNLIPRP2, PNPT1, PON1, PON3, PPBP, PPL, PPM1B, PRDX2, PRDX3, PRDX5, PREB, PRKAB1, PROK1, PROS1, PRR4, PRR5, PRSS8, PSIP1, PSMG3, PSMG4, PSTPIP2, PTGES2, PTH1R, PTP4A3, PTPN6, PTRHD1, PTX3, PZP, QSOX1, RABEP1, RABGAP1L, RALB, REG4, RIDA, RLN2, RNASE4, ROBO1, S100A13, SAA4, SAMD9L, SCGB1A1, SCGB3A2, SCGN, SCRIB, SCRN1, SDK2, SELENOP, SELL, SELPLG, SEMA6C, SERPINA1, SERPINA4, SERPINA5, SERPINA6, SERPINA7, SERPINB8, SERPINC1, SERPIND1, SERPINF2, SERPING1, SHBG, SHMT1, SIRPB1, SIRT1, SKAP2, SLITRK1, SMOC2, SMPD3, SMPDL3A, SNCA, SPART, SPINK2, SPON1, SPRY2, SRPK2, ST13, ST8SIA1, STAT2, STX7, STX8, SUMF1, SUSD5, SYAP1, TCN1, TERF1, TFF2, TGFB1, TGFBR1, TIMP3, TIPE2, TLR1, TLR3, TNF, TNFAIP8, TNFRSF11A, TNFRSF11B, TNFRSF13C, TNFRSF14, TNFRSF4, TNFSF12, TNFSF13, TNFSF9, TP53BP1, TPD52L2, TPSAB1, TPT1, TRAF2, TRAF3, TREML1, TRIM21, TRIM5, TSPYL1, TXN, UBXN1, UNC5D, VAMP8, VASH1, VASP, VEGFA, VEGFB, VEGFD, VNN1, VTI1A, WNT9A, XIAP, YTHDF3, YWHAQ

Column: 12974_2025_3642_MOESM3_ESM.xlsx-ForFigure1f_UpSet_Plot-UpSet_Overlapping_DAPs_n_60
Genes (59): ANGPTL4, ANXA11, ATP5IF1, BTN3A2, C1QA, C1R, C1S, C7, CCL3, CCL4, CD22, CD244, CD300A, CD48, CD72, CD79B, CSF1R, CXCL10, ERP29, F11, FASLG, FCAR, FSTL3, FUOM, GLOD4, GMPR2, GPI, GSR, IL12B, IL15, IL18, IL18R1, IL1RN, KLRB1, LAIR1, LGALS9, LY75, METAP1D, MMP10, MZB1, OSCAR, PEPD, PHYKPL, PINLYP, PLAUR, PPP1R9B, RNASE6, SEMA3G, SERPINA3, SIGLEC1, SIGLEC10, TBCA, TNFRSF13B, TNFRSF17, TNFSF10, TOP2B, TP53I3, TREM2, UROD

Column: 12974_2025_3642_MOESM5_ESM.xlsx-Fig3b-node1; 12974_2025_3642_MOESM5_ESM.xlsx-Fig3b-node2
Genes (9): CCL3, CCL4, CXCL10, FASLG, IL18, IL18R1, IL1RN, KLRB1, TNFSF10

Column: 12974_2025_3642_MOESM5_ESM.xlsx-Fig3e-node1; 12974_2025_3642_MOESM5_ESM.xlsx-Fig3e-node2
Genes (59): A1BG, AHSG, APOA1, C3, C5, CCL20, CCL22, CCL3, CCL4, CD36, CFB, CFD, CFP, CLU, COL18A1, CSF1, CXCL1, CXCL10, CXCL8, ECM1, EGF, F10, F11, F12, F13B, F2, F2R, FGA, FN1, GP5, IL10, IL10RA, IL10RB, IL12B, IL18, IL1B, IL1R2, IL1RN, IL6, ITIH4, KLKB1, ORM1, PDGFB, PF4, PLG, PPBP, PROS1, SERPINA1, SERPINA3, SERPINA5, SERPINC1, SERPIND1, SERPINF2, SERPING1, TGFB1, TIMP3, TNF, VEGFB, VEGFD

Column: 12974_2025_3642_MOESM6_ESM.xlsx-Supp_Fig3a-node1; 12974_2025_3642_MOESM6_ESM.xlsx-Supp_Fig3a-node2
Genes (181): A1BG, AGER, AHSG, ANXA1, APOA1, BLNK, BTN3A2, C1QA, C1R, C1S, C3, C5, C7, C8B, CCL11, CCL17, CCL20, CCL22, CCL3, CCL4, CD160, CD200, CD200R1, CD22, CD300A, CD36, CD4, CD40, CD58, CD79B, CFB, CFD, CFH, CFHR2, CFHR4, CFHR5, CFI, CFP, CLU, COL18A1, CPB2, CR1, CRISP3, CRKL, CRLF1, CSF1, CSF1R, CSF2RB, CSF3R, CSH1, CXCL1, CXCL10, CXCL8, DAPP1, ECM1, EDAR, EGF, EIF4G1, ENAH, F10, F11, F12, F13B, F2, F2R, FASLG, FCN1, FGA, FLT3LG, FN1, FOXO1, GBP2, GHR, GP5, GPI, GSN, HIF1A, HLA-DRA, HSPA1A, IFNGR1, IFNLR1, IKBKG, IL10, IL10RA, IL10RB, IL11, IL12B, IL12RB1, IL12RB2, IL15, IL15RA, IL16, IL17C, IL17RB, IL18, IL18R1, IL1B, IL1R2, IL1RN, IL2, IL31, IL31RA, IL36R, IL3RA, IL4R, IL5RA, IL6, IL7, IRAK1, ITIH4, JUN, KLKB1, KLRB1, KLRD1, LAIR1, LAT, LGALS9, LIFR, LILRB4, LRG1, LTBR, MAP2K6, MAPK9, MBL2, MMP1, MRC1, NCR1, NFATC1, ORM1, OSCAR, OSM, PDGFB, PDIA3, PF4, PIK3AP1, PLAUR, PLG, PPBP, PROS1, PTGES2, PTPN6, PTX3, QSOX1, SELENOP, SELL, SERPINA1, SERPINA3, SERPINA5, SERPINC1, SERPIND1, SERPINF2, SERPING1, SH2D1A, SIGLEC1, SNCA, STAT2, TGFB1, TIMP3, TLR1, TLR3, TNF, TNFRSF11A, TNFRSF11B, TNFRSF13B, TNFRSF13C, TNFRSF14, TNFRSF17, TNFRSF4, TNFSF10, TNFSF12, TNFSF13, TNFSF9, TRAF2, TRAF3, TREM2, TREML1, TRIM21, TXN, VASP, VEGFB, VEGFD

Column: 12974_2025_3642_MOESM6_ESM.xlsx-Supp_Fig_3b-node1; 12974_2025_3642_MOESM6_ESM.xlsx-Supp_Fig_3b-node2
Genes (19): C1QA, C1R, C1S, CCL3, CCL4, CD22, CD79B, CSF1R, CXCL10, FASLG, IL15, IL18, IL18R1, IL1RN, KLRB1, TNFRSF13B, TNFRSF17, TNFSF10, TREM2
